Paper: PMC13651251
Gene lists read by software from the paper's tables and supplementary files (Rummagene). Names were converted to human gene symbols, whatever the organism studied; row order is not kept.

Column: 13321_2026_1258_MOESM1_ESM.docx-0-Protein_name; 13321_2026_1258_MOESM1_ESM.docx-7-Protein_name
Genes (5): HCRTR1, P2RY1, OPRD1, NTSR2, GRM3
